Gene lists read by software from the paper's tables and supplementary files (Rummagene). Names were converted to human gene symbols, whatever the organism studied; row order is not kept.

Genes (82): ADORA1, ADORA2A, ADORA2B, ADORA3, AKR1C3, ALK, AR, AVPR1A, BACE1, CACNA1H, CACNA2D1, CACNA2D2, CCR1, CDK9, CES2, CFD, CHRM1, CHRM2, CNR1, CNR2, CRHR1, CSF1R, CTSS, CXCR1, CYP24A1, CYP2C19, CYP2C9, CYP3A4, EPHX2, ESR1, FASN, FGF1, FGF2, GCK, GRM1, GRM2, HPGDS, HPSE, HSD11B1, HSD11B2, HSD3B2, HSP90AA1, IL6, JUN, KCNA3, KCNH2, KDR, LSS, MAP3K5, MAPK10, MAPK14, MAPK8, MDM2, MTNR1A, MTNR1B, NLRP3, NOS2, NR1H3, NR1H4, NR1I2, NR3C1, OPRL1, OXTR, P2RX3, PDE10A, PDE2A, PDE5A, PRKCA, PTGER1, PTGES, PTGS1, PTGS2, PTK6, PYGL, RELA, REN, SLC6A4, SLC6A9, SMO, TNF, UGCG, VEGFA
Column: mmc2.xlsx-Table_S1-Unnamed_1

Genes (1875): AAAS, AARS1, AARS2, ABCA1, ABCA4, ABCB1, ABCB7, ABCC1, ABCC8, ABCD1, ABCG2, ABT1, ACAN, ACAP2, ACE, ACE2, ACHE, ACOX1, ACP5, ACTA1, ACTA2, ACTB, ACTC1, ACTL6B, ACVR1, ACVRL1, ADA, ADA2, ADAM17, ADAMTS13, ADAR, ADARB1, ADCY10, ADCYAP1, ADD3, ADIPOQ, ADK, ADM, ADORA1, ADPRS, ADRB2, ADSL, AFF2, AFG3L2, AFP, AGER, AGRN, AGT, AGTPBP1, AGTR1, AHDC1, AHI1, AIF1, AIFM1, AIMP1, AIMP2, AKAP12, AKT1, AKT3, ALB, ALCAM, ALDH18A1, ALDH1A2, ALDH1L1, ALDH3A2, ALDH5A1, ALG13, ALG14, ALK, ALMS1, ALOX5, ALPL, ALPP, ALS2, ALX4, AMH, AMOTL1, ANG, ANGPT1, ANGPT2, ANKK1, ANKLE2, ANKRD11, ANO10, ANPEP, ANXA1, ANXA11, ANXA5, AOX1, AP1S1, AP1S2, AP4E1, AP4S1, APAF1, APC, APEX1, APLNR, APOA1, APOB, APOE, APOH, APP, APRT, APTX, AQP1, AQP4, AR, ARG1, ARHGEF10, ARID1A, ARID1B, ARID2, ARL13B, ARMC9, ARSA, ARSB, ARSL, ARX, ASAH1, ASCC1, ASCL1, ASIC1, ASPA, ASPN, ASXL1, ASXL3, ATF3, ATF6, ATG5, ATL1, ATM, ATN1, ATP1A2, ATP1A3, ATP1B2, ATP2B3, ATP5F1A, ATP6V1A, ATP7A, ATP7B, ATRIP, ATRX, ATXN1, ATXN10, ATXN2, ATXN3, ATXN7, AUTS2, AVP, AXIN1, B2M, B3GALNT2, B3GALT6, B3GAT3, B9D1, B9D2, BACE1, BAG3, BAP1, BAX, BAZ1B, BBC3, BBS1, BBS10, BBS2, BBS4, BCAN, BCHE, BCL2, BCL2L1, BCL6, BCL7B, BCOR, BCS1L, BDNF, BEAN1, BECN1, BGLAP, BHMT, BICD2, BIRC5, BLVRB, BMP1, BMP2, BMP4, BMP6, BMP7, BMPR2, BOLA3, BPTF, BRAF, BRAT1, BRCA1, BRCA2, BRD4, BRIP1, BSCL2, BSG, BTD, BTG2, C19orf12, C2CD3, C3, C4A, C5, C9orf72, CABP4, CACNA1A, CACNA1B, CACNA1C, CACNA1F, CACNA1G, CACNA1S, CACNA2D1, CACNG2, CALB1, CALB2, CALCA, CALCRL, CALR, CAMK2A, CAMK2G, CAMTA1, CAPN1, CAPN3, CARM1, CASK, CASP1, CASP3, CASP8, CASP9, CASR, CASZ1, CAT, CAV1, CBS, CC2D2A, CCDC88C, CCK, CCL11, CCL2, CCL21, CCL3, CCL4, CCL5, CCM2, CCN2, CCND1, CCNF, CCR1, CCR2, CCR3, CCR5, CCR6, CCR7, CCT5, CD14, CD27, CD274, CD28, CD33, CD34, CD36, CD4, CD40, CD40LG, CD44, CD46, CD47, CD55, CD58, CD59, CD68, CD69, CD79A, CD80, CD86, CD8A, CDC42, CDH1, CDH2, CDH23, CDH5, CDK1, CDK2, CDK4, CDK5, CDK6, CDKL5, CDKN1A, CDKN1B, CDKN1C, CDKN2A, CDKN2B, CDKN2C, CDKN3, CEACAM5, CELF2, CELSR1, CEP126, CEP290, CEP63, CERS1, CFAP410, CFAP43, CFB, CFH, CFI, CFLAR, CFTR, CHAT, CHCHD10, CHD2, CHD3, CHD6, CHD7, CHGA, CHI3L1, CHIT1, CHKB, CHMP2B, CHRNA1, CHRNA7, CHRNG, CHST11, CHST14, CHST3, CIITA, CILP, CKB, CLCN1, CLDN11, CLIP2, CLN3, CLN5, CLN6, CLTC, CLU, CNP, CNR1, CNR2, CNTF, CNTN2, CNTNAP1, CNTNAP2, COA7, COASY, COG2, COL10A1, COL11A1, COL11A2, COL12A1, COL1A1, COL1A2, COL2A1, COL3A1, COL4A1, COL5A1, COL5A2, COL6A1, COL6A2, COL6A3, COL7A1, COL9A1, COL9A2, COL9A3, COMP, COMT, COQ2, CORIN, COX5A, COX8C, CP, CPLANE1, CPLX1, CPT2, CR1, CRABP1, CRABP2, CRB1, CREB1, CREBBP, CRH, CRP, CRPPA, CRYAA, CRYAB, CS, CSF1, CSF1R, CSF2, CSF3, CSNK2B, CSPG4, CSPP1, CST3, CSTB, CTBP1, CTDP1, CTHRC1, CTLA4, CTNNB1, CTSB, CTSD, CTSL, CTU1, CUBN, CUX1, CX3CL1, CX3CR1, CXCL1, CXCL10, CXCL11, CXCL12, CXCL13, CXCL2, CXCL8, CXCL9, CXCR1, CXCR2, CXCR3, CXCR4, CYBB, CYCS, CYFIP2, CYGB, CYLD, CYP11A1, CYP19A1, CYP1A2, CYP1B1, CYP26A1, CYP27A1, CYP2C19, CYP2C9, CYP2D6, CYP2E1, CYP3A4, CYP7B1, DAAM2, DAB1, DACT1, DAG1, DAO, DARS1, DARS2, DBH, DCC, DCN, DCPS, DCTN1, DCTN2, DCX, DDC, DDIT3, DDR2, DDX27, DDX3X, DEAF1, DEGS1, DEPDC5, DES, DGKE, DGUOK, DHCR7, DHFR, DICER1, DISP1, DKK1, DLC1, DLG4, DLK1, DLL1, DLL4, DMD, DMRT3, DNA2, DNAJB2, DNAJC3, DNAJC30, DNM1, DNM1L, DNM2, DNMT1, DNMT3A, DOCK8, DOK7, DPF1, DPF2, DPP6, DPYD, DPYSL2, DPYSL3, DPYSL5, DRD2, DRP2, DSE, DSP, DVL1, DYM, DYNC1H1, DYNC1I1, DYNC2H1, DYRK1A, DYSF, E2F1, EARS2, EBF3, ECE1, EDN1, EDNRB, EEF1A2, EEF2, EFNB2, EGF, EGFR, EGR1, EGR2, EHMT1, EIF2AK2, EIF2AK3, EIF2B1, EIF2B2, EIF2B3, EIF2B4, EIF2B5, ELANE, ELAVL1, ELAVL4, ELN, ELOVL4, ELP1, ELP2, EMD, EMX2, EN1, ENG, ENO2, ENPP1, ENPP2, ENPP6, EP300, EPAS1, EPHA4, EPHB2, EPHB4, EPO, EPOR, EPRS1, ERAP1, ERBB2, ERBB3, ERBB4, ERCC1, ERCC2, ERCC4, ERCC6, ERCC6L, ERCC8, ERG, ERLIN2, ESR1, ETV4, ETV6, EWSR1, EXOSC3, EXOSC9, EXT1, EXT2, EXTL3, EZH2, EZR, F10, F13A1, F13B, F2, F2R, F2RL1, F3, F5, F7, F8, F9, FA2H, FAAH, FABP7, FAM131B, FANCA, FANCB, FANCC, FANCD2, FANCE, FANCF, FANCG, FANCI, FANCL, FAR1, FAS, FASLG, FAT4, FBL, FBLN1, FBLN5, FBN1, FBN2, FBXO38, FBXW11, FCGR2A, FCGR3B, FGA, FGB, FGD4, FGF1, FGF13, FGF14, FGF2, FGF23, FGF7, FGF8, FGF9, FGFR1, FGFR2, FGFR3, FGG, FHL1, FIG4, FKBP14, FKBP1A, FKBP6, FKRP, FKTN, FLI1, FLII, FLNA, FLNB, FLT1, FLT3, FLVCR1, FMOD, FMR1, FN1, FOLH1, FOLR1, FOS, FOXC2, FOXF1, FOXG1, FOXH1, FOXL2, FOXO1, FOXO3, FOXP1, FOXP2, FOXP3, FOXRED1, FSHR, FST, FTH1, FTL, FUS, FUZ, FXN, FZD3, G6PD, GABBR1, GABBR2, GABRA1, GABRA3, GABRD, GABRG2, GAD1, GAD2, GADD45A, GAL, GALC, GALNS, GAMT, GAN, GAP43, GAPDH, GARS1, GATA1, GATA2, GATA3, GATA4, GBA1, GBA2, GBE1, GC, GCH1, GDAP1, GDF11, GDF15, GDF3, GDF6, GDF7, GDNF, GEMIN4, GEMIN5, GFAP, GFPT1, GFPT2, GFRA1, GFRA3, GGT1, GH1, GHR, GHRL, GIGYF2, GJA1, GJB1, GJB2, GJB6, GJC2, GJC3, GLA, GLB1, GLDC, GLE1, GLI1, GLI2, GLI3, GLRA1, GLRB, GLRX5, GLS, GLUD1, GLUL, GM2A, GMPPB, GNA11, GNAO1, GNAQ, GNAS, GNB1, GNPTAB, GP1BA, GP1BB, GP6, GPHN, GPNMB, GPR151, GPR17, GPR37, GPT, GREM1, GRHL3, GRIA1, GRIA2, GRIA3, GRIA4, GRID2, GRIK2, GRIN1, GRIN2A, GRIN2B, GRM1, GRM5, GRN, GRP, GSK3B, GSN, GSR, GSTM1, GSTP1, GSTT1, GTF2I, GTF2IRD1, GUCY2D, GUSB, GZMB, H2AC18, H3-3A, H3-3B, H3C1, HABP2, HACE1, HADHA, HARS1, HAVCR1, HAVCR2, HBB, HBEGF, HBG2, HCRT, HDAC1, HDAC4, HDAC6, HDAC8, HDAC9, HECW2, HEPACAM, HERC2, HES7, HEXA, HEXB, HEY2, HFE, HGF, HIF1A, HLA-A, HLA-B, HLA-C, HLA-DPB1, HLA-DQA1, HLA-DQB1, HLA-DRB1, HLA-G, HMGA2, HMGB1, HMGCR, HMOX1, HMOX2, HNF1A, HNF4A, HNRNPA1, HNRNPC, HNRNPH2, HNRNPR, HOXB13, HOXB7, HOXD10, HOXD13, HP, HPRT1, HRAS, HSP90AA1, HSPA1A, HSPA4, HSPA5, HSPA8, HSPB1, HSPB2, HSPB3, HSPB8, HSPD1, HSPG2, HTR1A, HTR2A, HTR3A, HTRA1, HTT, HYLS1, IARS2, IBA57, ICAM1, ICOSLG, IDH1, IDH2, IDO1, IDS, IDUA, IFIH1, IFNA1, IFNB1, IFNG, IFNGR1, IFT140, IFT172, IGF1, IGF1R, IGF2, IGFBP1, IGFBP2, IGFBP3, IGHMBP2, IL10, IL11, IL12A, IL12B, IL13, IL15, IL16, IL17A, IL18, IL1A, IL1B, IL1R1, IL1RAPL2, IL1RN, IL2, IL23A, IL23R, IL2RA, IL2RB, IL3, IL33, IL37, IL4, IL4R, IL5, IL6, IL6R, IL6ST, IL7, IL7R, IL9, INA, INHA, INHBA, INPP5E, INS, IQSEC2, IRAK4, IRF1, IRF3, IRF5, IRF6, ISL1, ITGA2B, ITGA4, ITGA5, ITGAL, ITGAM, ITGB1, ITGB2, ITGB3, ITGB4, ITM2B, ITPK1, ITPR1, JAG1, JAK2, JPH1, JUN, KANSL1, KARS1, KAT5, KAT6B, KCNA1, KCNA2, KCNAB2, KCNB1, KCNC3, KCND3, KCNH1, KCNJ10, KCNJ13, KCNK18, KCNQ2, KCNT1, KDM1A, KDM4C, KDM6A, KDM6B, KDR, KDSR, KEAP1, KHDRBS1, KHSRP, KIAA0319L, KIAA0586, KIAA1549, KIF11, KIF1A, KIF1B, KIF3A, KIF5A, KIF5C, KIRREL3, KIT, KITLG, KL, KLK3, KLK6, KLK8, KLRC4, KLRK1, KMT2A, KMT2B, KMT2C, KMT2D, KMT2E, KMT5B, KNG1, KRAS, KRIT1, KRT14, KRT18, KRT19, KRT20, KRT5, KRT7, KRT8, KY, L1CAM, LACTB, LAMA2, LAMA3, LAMC2, LARGE1, LAS1L, LBP, LBR, LCAT, LCN2, LCOR, LDLR, LEMD3, LEP, LEPR, LETM1, LFNG, LGALS3, LGI4, LHX3, LIF, LIFR, LIG4, LILRB2, LILRB3, LIMK1, LIN28B, LITAF, LMNA, LMNB1, LMX1B, LONP1, LOX, LPA, LPAR1, LPL, LRAT, LRP2, LRP5, LRRC56, LRRK2, LRSAM1, LTA, LTBP2, LTF, LUC7L2, LUZP1, LYN, LYST, LYVE1, LZTR1, MAB21L1, MAD2L2, MAF, MAG, MAGEL2, MAN2B1, MAOA, MAOB, MAP1B, MAP2, MAP2K1, MAP3K5, MAP3K7, MAPK1, MAPK10, MAPK14, MAPK3, MAPK8, MAPT, MARCKS, MARS1, MATR3, MB, MBD5, MBL2, MBNL1, MBP, MCAM, MCL1, MCM3AP, MDH2, MDM2, MECP2, MED13L, MEF2C, MEFV, MEN1, MEOX1, MERTK, MESP2, MET, MFN2, MGME1, MGMT, MID1, MIF, MKI67, MKS1, MLANA, MLC1, MLXIPL, MMACHC, MME, MMP1, MMP12, MMP13, MMP14, MMP2, MMP23B, MMP3, MMP7, MMP8, MMP9, MMUT, MNX1, MOBP, MOG, MORC2, MPO, MPV17, MPZ, MSH2, MSTN, MSX1, MSX2, MT-ATP6, MT-ATP8, MT-CO1, MT-CO3, MT-CYB, MT-ND1, MT-ND2, MT-ND3, MT-ND4, MT-ND5, MT-ND6, MT3, MTFMT, MTHFD1, MTHFR, MTM1, MTMR2, MTOR, MTR, MTRFR, MTRR, MUC1, MUSK, MYBPC1, MYC, MYCN, MYD88, MYF5, MYH11, MYH3, MYH7, MYLK, MYOD1, MYT1L, NAGLU, NAIP, NALCN, NAMPT, NANOG, NAT2, NAXE, NBEA, NBN, NCAM1, NCAN, NCAPH2, NCF1, NDE1, NDN, NDRG1, NDUFA13, NDUFAF2, NDUFAF6, NDUFS4, NDUFV1, NEB, NEFH, NEFL, NEFM, NEK1, NELFA, NENF, NES, NEU1, NEUROG2, NF1, NF2, NFASC, NFATC1, NFE2L2, NFIA, NFIB, NFIX, NFKB1, NFKBIA, NGF, NGFR, NINJ1, NINJ2, NIPA1, NIPBL, NKX2-1, NKX2-2, NKX2-5, NKX2-8, NKX6-1, NKX6-2, NLGN3, NLRP1, NLRP3, NMNAT1, NOD2, NODAL, NOG, NOP56, NOS1, NOS2, NOS3, NOTCH1, NOTCH2, NOTCH2NLC, NOTCH3, NOVA1, NOX4, NPC1, NPC2, NPPA, NPPB, NPPC, NPY, NR1H2, NR1H3, NR2E3, NR3C1, NR4A1, NR4A2, NR5A1, NRAS, NRG1, NRP1, NRTN, NSD1, NSD2, NSRP1, NSUN2, NT5E, NTF3, NTF4, NTN1, NTNG2, NTRK1, NTRK2, NTRK3, NTS, OCA2, OCLN, ODC1, OFD1, OLIG1, OLIG2, OLR1, OMG, OPA1, OPHN1, OPRD1, OPRL1, OPRM1, OPTN, ORAI1, OSM, OTX2, OXT, P2RX2, P2RX3, P2RX4, P2RX7, P4HB, PACS1, PADI2, PAH, PALB2, PALS1, PANK2, PAPPA, PARD3, PARK7, PARP1, PAX1, PAX2, PAX3, PAX5, PAX6, PAX7, PBRM1, PCDH19, PCNA, PCYT1A, PDCD1, PDCD10, PDE4A, PDE4D, PDE6B, PDGFA, PDGFB, PDGFC, PDGFD, PDGFRA, PDGFRB, PDPN, PDYN, PECAM1, PEX1, PEX10, PEX12, PEX16, PEX2, PEX26, PEX6, PF4, PFN1, PGF, PGR, PHEX, PHF10, PHF6, PHGDH, PHOX2B, PHYH, PIEZO2, PIGA, PIGG, PIGQ, PIK3C2A, PIK3CA, PIK3CG, PINK1, PKD1, PKD2, PLA2G2A, PLA2G5, PLA2G6, PLA2G7, PLAT, PLAU, PLAUR, PLD3, PLEC, PLEKHG5, PLG, PLOD1, PLP1, PLS3, PLXNA2, PMM2, PMP2, PMP22, PMPCA, PMS2, PNKP, PNMT, PNOC, PNPLA6, PNPO, POGZ, POLA1, POLG, POLG2, POMC, POMGNT1, POMGNT2, POMK, POMT1, POMT2, PON1, PON2, PON3, POR, POU4F1, POU5F1, PPARA, PPARG, PPARGC1A, PPBP, PPP2R2B, PPP2R5D, PPP3CA, PRDM16, PRF1, PRICKLE1, PRICKLE2, PRKAR1A, PRKCA, PRKCB, PRKCG, PRKCZ, PRKG1, PRKN, PRL, PRMT7, PRNP, PRODH, PROM1, PRPH, PRPH2, PRPS1, PRRT2, PRSS12, PRTN3, PRX, PSAP, PSAT1, PSEN1, PSTPIP1, PTCH1, PTCH2, PTEN, PTGDS, PTGER2, PTGS1, PTGS2, PTH, PTHLH, PTK2, PTN, PTPN11, PTPN22, PTPRC, PTPRS, PTPRZ1, PTX3, PURA, PVALB, RAB11A, RAB3GAP1, RAB7A, RAB9B, RAC1, RAD21, RAD51, RAD51C, RAF1, RAI1, RALGAPA1, RAPSN, RARB, RARS2, RASA1, RB1, RBFOX3, RBM8A, RBP3, RBP4, RCAN1, RD3, RDH12, REEP1, RELA, RELN, REN, RERE, RET, RETN, RETREG1, RGMA, RHO, RHOA, RHOB, RIMS1, RIPPLY2, RNASEH2A, RNASEH2B, RNASEH2C, RNF170, ROBO3, RPE65, RPGR, RPGRIP1L, RPS27A, RPS6KA3, RRM2B, RTN1, RTN2, RTN4, RTN4IP1, RTN4R, RTTN, RUNX1, RUNX2, RYR1, S100A1, S100A6, S100B, S1PR1, SAA1, SACS, SAG, SALL4, SAMHD1, SARM1, SATB2, SBF2, SCARB2, SCG5, SCGB1A1, SCN10A, SCN11A, SCN1A, SCN1B, SCN2A, SCN3A, SCN4A, SCN5A, SCN8A, SCN9A, SCO2, SCRIB, SCYL1, SDHA, SDHAF2, SDHB, SDHC, SDHD, SELE, SELENON, SELL, SELP, SELPLG, SEMA3A, SEMA6A, SEPSECS, SERF1A, SERPINA1, SERPINA3, SERPINA7, SERPINC1, SERPINE1, SERPINE2, SERPINF1, SERPINF2, SERPINI1, SETBP1, SETD1B, SETD2, SETX, SFTPB, SFTPC, SFTPD, SGCB, SGPL1, SGSH, SH3TC2, SHANK3, SHBG, SHH, SIGMAR1, SIK1, SIL1, SIRT1, SIRT2, SIX3, SKI, SLC12A2, SLC12A5, SLC12A6, SLC17A5, SLC17A6, SLC17A7, SLC18A2, SLC18A3, SLC19A1, SLC19A3, SLC1A1, SLC1A2, SLC1A3, SLC1A4, SLC22A12, SLC24A2, SLC25A4, SLC25A46, SLC26A1, SLC2A1, SLC33A1, SLC52A2, SLC52A3, SLC5A7, SLC6A1, SLC6A2, SLC6A3, SLC6A4, SLC6A5, SLC6A8, SLC6A9, SLIT1, SLIT2, SLIT3, SLPI, SLX4, SMAD1, SMAD2, SMAD3, SMAD4, SMARCA2, SMARCA4, SMARCAL1, SMARCB1, SMARCC1, SMARCC2, SMARCE1, SMC1A, SMN1, SMN2, SMO, SMPD1, SNAP25, SNAP29, SNCA, SNPH, SNRPB, SNRPD1, SNRPD3, SNRPN, SNX14, SOCS1, SOD1, SOD2, SOD3, SON, SORT1, SOST, SOX10, SOX11, SOX2, SOX3, SOX4, SOX5, SOX6, SOX9, SP1, SPARC, SPART, SPAST, SPEG, SPEN, SPG11, SPG7, SPON1, SPP1, SPTAN1, SPTBN1, SPTBN2, SPTLC1, SPTLC2, SQSTM1, SRC, SST, STAG2, STAR, STAT1, STAT2, STAT3, STAT4, STIL, STK11, STMN1, STUB1, STX1A, STX1B, STXBP1, SUCLA2, SUFU, SUMF1, SURF1, SYK, SYN1, SYNE1, SYNE2, SYNGAP1, SYNJ1, SYP, SYT1, SYT14, SYT2, TAC1, TACR1, TAMM41, TAOK1, TARDBP, TBC1D23, TBC1D24, TBCD, TBCE, TBK1, TBP, TBX1, TBX6, TBXT, TCF20, TCF3, TCF4, TCN2, TCTN1, TCTN2, TCTN3, TDP1, TEK, TERT, TF, TFG, TFPI, TFRC, TGFA, TGFB1, TGFB2, TGFB3, TGFBR1, TGFBR2, TGIF1, TGM6, TH, THBD, THBS1, THBS2, THBS4, THG1L, THOC2, THPO, THY1, TIA1, TIAL1, TIE1, TIMP1, TIMP2, TJP1, TK2, TKT, TLR2, TLR3, TLR4, TLR9, TMEM216, TMEM231, TMEM237, TMEM240, TMEM67, TNC, TNF, TNFAIP3, TNFRSF10B, TNFRSF11A, TNFRSF11B, TNFRSF1A, TNFRSF1B, TNFSF10, TNFSF11, TNFSF13, TNFSF13B, TNIP1, TNNI3, TNNT2, TNXB, TOP2A, TOR1A, TP53, TP63, TPI1, TPM2, TPP1, TPPP3, TRA2B, TRAF6, TRAF7, TRAK2, TRAPPC2, TRAPPC2L, TREM2, TREX1, TRIM2, TRIP4, TRPA1, TRPC3, TRPM3, TRPM7, TRPV1, TRPV4, TSC1, TSC2, TSEN2, TSEN34, TSEN54, TSPO, TTBK2, TTC21B, TTN, TTR, TUBA1A, TUBA1B, TUBA4A, TUBB, TUBB2B, TUBB3, TUBB4A, TWNK, TXN, TYMP, TYR, TYROBP, U2AF1, UBA1, UBA5, UBAC2, UBC, UBE2L3, UBE3A, UBE4B, UBQLN2, UCHL1, UCP2, UFD1, UGT1A1, UGT8, UNC119, UNC80, UPF1, USH2A, USP7, UTS2, VAMP1, VAMP2, VANGL1, VANGL2, VAPB, VCAM1, VCAN, VCL, VCP, VDR, VEGFA, VHL, VIM, VIP, VLDLR, VPS13A, VPS13B, VPS13D, VRK1, VSX2, VTN, VWA1, VWF, WARS1, WASHC5, WDR45, WDR81, WFS1, WNK1, WNT1, WNT3A, WNT5A, WT1, WWOX, XBP1, XDH, XIAP, XK, XRCC1, XRCC2, XYLT1, YAP1, YARS1, YWHAQ, ZC4H2, ZEB2, ZFYVE26, ZFYVE27, ZFYVE9, ZIC1, ZIC2, ZIC3, ZMPSTE24, ZMYND11, ZNF181, ZNF599, ZPR1
Column: mmc2.xlsx-Table_S2-Unnamed_1

Genes (41): ADORA1, ALK, AR, BACE1, CACNA2D1, CCR1, CNR1, CNR2, CSF1R, CXCR1, CYP2C19, CYP2C9, CYP3A4, ESR1, FGF1, FGF2, GRM1, IL6, JUN, KDR, MAP3K5, MAPK10, MAPK14, MAPK8, MDM2, NLRP3, NOS2, NR1H3, NR3C1, OPRL1, P2RX3, PRKCA, PTGS1, PTGS2, RELA, REN, SLC6A4, SLC6A9, SMO, TNF, VEGFA
Column: mmc2.xlsx-Table_S3-Unnamed_1

Paper: PMC10844052
